Paper: PMC8504519
Gene lists read by software from the paper's tables and supplementary files (Rummagene). Names were converted to human gene symbols, whatever the organism studied; row order is not kept.

Column: CNS-27-1425-s003.xlsx-Sheet1-Data_S2_Candidate_genes_related_to_MDD
Caption: prioritize the significance of novel candidate genes from a reported MDD‐related genes list (Data **S2**)  Data S2  Click here for additional data file
Genes (125): ABCB1, ACE, ACVRL1, APOE, AREL1, ASTN2, BAG5, BARHL2, BDNF, BRINP2, BRINP3, C6orf118, CCDC122, CCDC68, CCDC71, CDCA2, CELF4, CHADL, CLOCK, COA8, COMT, CPPED1, CRYBA1, DBH, DCAF4L1, DCC, DCDC1, DENND1A, DENND1B, DHX38, DLST, DRD2, DRD3, DRD4, DTNBP1, EBF2, ELP4, ENOX1, ESR2, FAXC, FBXL4, FCF1, FH, FKBP5, GNL1, GPD2, HACE1, HLA-C, HOMER1, HTR2A, IHO1, ITPR2, KLHDC8B, L3MBTL2, LACC1, LAMB2, LARGE1, LHX2, LIN28B, LRFN5, LY75-CD302, MAOA, MCHR2, MEF2C, MEIS2, MGAT4B, MLF1, MPPED2, MTHFR, MYO18A, NEGR1, NR4A2, NUFIP2, OLFM4, OPA1, PAX5, PAX6, PCDH9, PCMTD1, PIPOX, PLCG1, PMFBP1, PROX2, PUM3, RAB27B, RBFOX1, RCN1, RERE, RFX3, RGS7, RPS6KL1, RSRC1, SEC16B, SF3B1, SHISA9, SIM1, SLC2A1, SLC30A9, SLC45A1, SLC6A15, SLC6A3, SLC6A4, SORCS3, SOX5, SPPL3, SYNE2, TCAIM, TCF4, TENM2, TMCO5A, TMEM106B, TMEM161B, TMEM258, TOPAZ1, TOX3, TPH1, TPH2, TRAF3, TUBGCP6, VRK2, VWDE, YLPM1, ZMAT2, ZNF326, ZNF536

Column: CNS-27-1425-s002.xlsx-Sheet1-Supplementary_Table_1_All_results_of_gene-based_association_of_rare_variants_in_the_whole-exome_sequencing
Caption: S1. Fifteen genes were found to be significantly associated with risk of MDD (Data **S3**)  Data S3  Click here for additional data file
Genes (2101): A2ML1, A3GALT2, AAR2, AARS1, AASS, ABCA1, ABCA13, ABCA2, ABCA3, ABCA4, ABCA7, ABCA8, ABCA9, ABCB4, ABCB6, ABCC1, ABCC11, ABCC12, ABCC3, ABCC4, ABCC6, ABCC8, ABCD4, ABCG8, ABHD14A-ACY1, ABHD4, ABLIM3, ABO, ABRAXAS1, ABTB2, ACACB, ACADL, ACADM, ACAP3, ACAT1, ACE, ACKR3, ACLY, ACOT11, ACOT8, ACOXL, ACSF2, ACSM2A, ACSM2B, ACSM3, ACSM5, ACTBL2, ACTL7A, ACTN3, ACY1, ADAM17, ADAM29, ADAM8, ADAMTS10, ADAMTS12, ADAMTS14, ADAMTS6, ADAMTS7, ADAMTS9, ADAMTSL1, ADAMTSL5, ADAP1, ADCY2, ADCY4, ADCY6, ADCY7, ADGRA1, ADGRA2, ADGRA3, ADGRB1, ADGRE1, ADGRF3, ADGRL3, ADGRV1, ADH1B, ADH1C, ADIPOQ, ADPRHL1, ADRA2C, ADRM1, AEBP1, AFG2B, AGAP1, AGBL1, AGBL3, AGMO, AGR3, AGRN, AGTPBP1, AGXT, AHCTF1, AHNAK2, AIFM2, AK2, AK7, AK9, AKAP11, AKAP12, AKAP13, AKAP8, AKAP9, ALDH16A1, ALDH1B1, ALDH1L1, ALDH3B2, ALKBH3, ALKBH8, ALOX12, ALOX15, ALPK1, ALX1, AMBN, AMOTL1, AMZ2, ANAPC7, ANK2, ANK3, ANKAR, ANKHD1, ANKHD1-EIF4EBP3, ANKRD18B, ANKRD27, ANKRD30A, ANKRD33B, ANKRD34A, ANKRD9, ANKS6, ANKZF1, ANO10, ANO6, ANO7, ANXA11, ANXA9, AOAH, AP1M2, AP2A1, AP3B1, AP5Z1, APBB2, APC, APC2, APH1A, APLP2, APOB, APOBEC1, APPL2, AR, ARFIP1, ARHGAP18, ARHGAP21, ARHGAP24, ARHGAP33, ARHGAP5, ARHGAP6, ARHGDIG, ARHGEF15, ARHGEF7, ARID1A, ARID1B, ARID4A, ARID5B, ARL11, ARL9, ARPC1B, ARRDC4, ARSG, ART1, ART3, ART5, ASB3, ASL, ASPM, ASPN, ASTN2, ASXL2, ASXL3, ATAD3A, ATAD3B, ATAD3C, ATF7IP2, ATG12, ATG2B, ATG4C, ATM, ATP10B, ATP13A5, ATP1A4, ATP2A1, ATP2A3, ATP2C2, ATP4A, ATP6V0A4, ATP6V1B1, ATP6V1F, ATP7B, ATP8B2, ATP8B3, ATP8B4, ATPSCKMT, ATR, ATXN2, AUTS2, AVIL, AXIN1, AZU1, B3GNT6, B4GALNT1, B4GALT7, BAAT, BABAM2, BAIAP2, BCAM, BCAR1, BCAR3, BCAS1, BCL6B, BCL9L, BCO1, BCO2, BDKRB1, BEST1, BHLHE40, BHLHE41, BICC1, BICDL2, BIN2, BIRC6, BLK, BLTP1, BLTP2, BLVRB, BLZF1, BMAL2, BMP1, BMPER, BNC2, BPIFB3, BPIFB4, BPTF, BRAT1, BRCA2, BRD10, BRD3, BRD4, BRICD5, BRIP1, BRME1, BRPF3, BSN, BTBD2, BTNL9, C10orf90, C11orf65, C12orf42, C17orf107, C19orf25, C19orf67, C1orf116, C1orf141, C1orf167, C1orf54, C20orf141, C4orf50, C5orf22, C6, C9, CABP1, CABP4, CACHD1, CACNA1D, CACNA1E, CACNA1H, CACNA1I, CACNA1S, CACNA2D1, CACNB2, CACTIN, CADPS2, CALD1, CAMK2N2, CAMKV, CAMSAP3, CANT1, CAPN1, CAPN11, CAPN15, CAPN2, CAPN5, CAPN9, CASKIN1, CASKIN2, CASQ2, CASZ1, CATSPERQ, CAV3, CAVIN1, CBARP, CBLIF, CBR4, CC2D1B, CCAR2, CCDC110, CCDC125, CCDC159, CCDC40, CCDC42, CCDC59, CCDC66, CCDC7, CCDC81, CCDC87, CCDC92, CCHCR1, CCIN, CCR5, CCT6B, CD109, CD36, CD44, CDC42BPB, CDC42BPG, CDH1, CDH17, CDH2, CDH23, CDH3, CDH8, CDHR4, CDK11B, CDK15, CDK5RAP1, CDYL2, CEL, CELSR1, CELSR2, CELSR3, CEMIP, CEMIP2, CENPP, CEP104, CEP126, CEP131, CEP152, CEP170B, CEP290, CEP350, CEP44, CEP63, CEP97, CERS2, CES5A, CFAP157, CFAP206, CFAP251, CFAP46, CFAP52, CFAP53, CFAP57, CFAP74, CFAP77, CFHR5, CFTR, CGN, CGNL1, CHAT, CHCT1, CHD3, CHI3L1, CHIA, CHL1, CHMP4A, CHPF2, CHRD, CHRM5, CHRNB4, CHRND, CHRNE, CHRNG, CHST15, CHST8, CIAO1, CIDEA, CILP, CIMAP2, CITED2, CITED4, CKAP2, CKM, CLASP2, CLASRP, CLCN1, CLCNKA, CLEC11A, CLIP1, CLPX, CMKLR1, CMYA5, CNIH3, CNOT1, CNOT12, CNOT2, CNTN5, CNTN6, CNTNAP4, CNTRL, COBL, COG1, COL11A1, COL11A2, COL12A1, COL14A1, COL1A2, COL22A1, COL28A1, COL3A1, COL4A4, COL5A3, COL6A3, COL6A5, COL6A6, COL7A1, COL8A2, COL9A2, COL9A3, COPE, COQ4, CORO7, CORO7-PAM16, COX18, COX7A1, CP, CPA6, CPAP, CPT2, CPXM1, CPXM2, CPZ, CR1, CRB1, CRB2, CREBBP, CRHR2, CRIM1, CRISPLD2, CRNKL1, CROCC, CROT, CRTAC1, CRTAP, CRYAB, CRYBG2, CRYBG3, CRYZ, CSMD1, CSMD2, CSMD3, CSPG4, CSPP1, CTNNA1, CTU2, CUBN, CUL2, CUL7, CUX1, CXCL11, CYB561D2, CYB5D1, CYP1A1, CYP24A1, CYP2C19, CYP2D6, CYP2D7, CYP3A5, DAAM2, DAB2IP, DAGLB, DBF4, DBH, DBN1, DCAF4L2, DCAKD, DCDC2B, DCHS2, DCLK2, DCLRE1C, DDX10, DDX49, DDX54, DDX55, DEFB132, DENND11, DENND2B, DENND2C, DENND2D, DEPP1, DFFA, DGAT2, DGKZ, DGLUCY, DHDH, DHRS9, DHTKD1, DHX33, DHX35, DHX38, DHX58, DIAPH3, DIS3, DISP1, DLC1, DLG5, DLGAP3, DLGAP5, DMBT1, DMGDH, DMRT2, DMXL2, DNAAF19, DNAAF4, DNAAF9, DNAH1, DNAH10, DNAH11, DNAH12, DNAH14, DNAH17, DNAH2, DNAH3, DNAH5, DNAH6, DNAH7, DNAH8, DNAH9, DNAJC11, DNAJC13, DNAJC21, DNASE1, DNHD1, DNMT1, DOCK3, DOCK4, DOCK5, DOCK6, DOCK9, DOK2, DOK3, DOLK, DPP7, DPY19L2, DPYD, DRC11, DRC4, DRD5, DROSHA, DSC2, DSCAML1, DSG2, DSP, DST, DTWD1, DUSP16, DXO, DYNC2H1, DYNC2LI1, DYNLT4, DYSF, EAF1, EBNA1BP2, ECEL1, ECHDC2, ECI1, ECM2, EEF1AKMT3, EEF1AKMT4-ECE2, EFCAB13, EFHB, EFHC1, EHBP1, EHHADH, EIF2AK4, EIF2B1, EIF2B2, EIF4E1B, EIF5B, ELAPOR1, ELAPOR2, ELMO1, ELMO2, ELOVL5, ELP1, ELP4, EMC10, EMC2, EMC7, EME2, EMID1, EML6, ENAH, ENDOG, ENDOU, ENOSF1, ENPEP, ENPP2, ENTPD2, ENTR1, ENTREP3, EP300, EP400, EPB41L1, EPB41L2, EPB41L4A, EPB41L4B, EPHA3, EPHX2, EPN3, EPPK1, EPS8, EPS8L2, EPX, EPYC, ERAP2, ERBB2, ERCC1, ERCC3, ERCC4, ERCC6, ERI2, ERN2, ESPN, ESPNL, ESR2, ESRRB, ESYT3, ETFBKMT, ETV5, EVA1B, EVI5, EXD3, EXO1, EXOC3L1, EXOSC6, EXT2, EXTL1, FADS3, FAM149A, FAM151A, FAM184B, FAM186A, FAM186B, FAM187A, FAM193B, FAM228B, FAM234A, FAM81B, FANCA, FANK1, FARSA, FASTKD1, FASTKD3, FAT1, FAT2, FAT3, FAT4, FBF1, FBN1, FBN2, FBN3, FBP2, FBRS, FBXL12, FBXO11, FBXO38, FBXO46, FBXW8, FBXW9, FCGBP, FCSK, FECH, FER1L6, FGD4, FGFR4, FGG, FGL1, FH, FHAD1, FHIP1A, FIBCD1, FILIP1, FKBP10, FKBP14, FKRP, FLG, FLG2, FLII, FLNC, FLRT1, FLYWCH1, FMN1, FMN2, FMNL2, FN1, FNDC1, FOXB2, FOXC2, FOXD1, FOXH1, FOXI3, FOXK1, FOXK2, FOXL1, FOXN3, FOXR1, FPGS, FPGT-TNNI3K, FRAS1, FREM2, FRMD4B, FRMD5, FRMPD1, FRS3, FSTL5, FYB2, FZD8, G6PC2, GABRA6, GAD2, GAL3ST2, GALNS, GALNT11, GALNT16, GALNT2, GALNT7, GALNT8, GALNT9, GALR2, GAPDHS, GAPVD1, GAR1, GARIN1A, GATA2, GATA5, GATM, GBA1, GBE1, GBGT1, GBP4, GBP5, GBP6, GCA, GCKR, GCNT2, GFAP, GFM1, GFY, GGA3, GGN, GIGYF1, GIGYF2, GJA8, GJB4, GJC2, GLB1L, GLDC, GLDN, GLI3, GLIS3, GNA14, GNAT3, GNLY, GNRHR, GOLGA5, GOLGA7B, GORASP1, GPAT3, GPD2, GPR108, GPR137B, GPR142, GPR152, GPR162, GPR179, GPR75-ASB3, GPR78, GPRC6A, GRAMD2A, GREB1, GRIA1, GRID2IP, GRIN3B, GRIP2, GRM6, GSE1, GSN, GZMM, HABP2, HADH, HAL, HAO2, HAVCR2, HBE1, HBG2, HCN2, HCN3, HCRTR2, HDDC3, HDGFL2, HEATR1, HEATR5A, HECTD4, HELB, HELZ2, HEPHL1, HERC1, HERC3, HIP1R, HIVEP3, HK3, HKDC1, HMCN1, HMGXB3, HNRNPA0, HNRNPM, HOMEZ, HOXB7, HPF1, HPS6, HPSE2, HRG, HRNR, HS3ST5, HSD17B14, HSD17B8, HSD3B1, HSPA6, HSPG2, HTRA2, HTT, HYDIN, HYKK, IDUA, IER5L, IFIH1, IFRD2, IFT122, IFT140, IGHMBP2, IGSF10, IGSF3, IGSF9, IL17RC, IL18BP, IL23R, IMP4, INCENP, INPP4B, INPP5B, INPP5E, INSC, INSRR, IPO4, IQCB1, IQCC, IQCE, IQGAP2, IQSEC3, IRF2BPL, ITFG2, ITGA7, ITGB4, ITGB7, ITPRIP, ITSN2, IVD, JARID2, JKAMP, KALRN, KANK1, KARS1, KAT6A, KAT6B, KATNIP, KBTBD13, KCNG4, KCNH2, KCNH6, KCNH8, KCNK16, KCNK17, KCNK5, KCNQ2, KCNRG, KCNT1, KCP, KCTD19, KDM2B, KDM5A, KDM6B, KEAP1, KHNYN, KIAA0586, KIAA1217, KIAA2013, KIF13A, KIF15, KIF19, KIF1C, KIF26B, KIF2B, KIF5C, KIFC2, KIR2DL1, KIR2DL2, KIR2DS1, KIR2DS2, KIR2DS3, KIR2DS5, KIR3DL1, KIR3DS1, KIRREL2, KLHDC1, KLHL28, KLHL35, KLK14, KMT2B, KMT2C, KNOP1, KPNA2, KRABD1, KRR1, KRT10, KRT20, KRT31, KRT34, KRT36, KRT6A, KRT71, KRT75, KRT76, KRT82, KRT83, KRT84, KRTAP1-1, KRTAP9-7, L1TD1, LAD1, LAMA1, LAMA2, LAMA5, LAMC2, LARS1, LATS1, LBP, LCN12, LDLR, LENG1, LENG8, LENG9, LEPR, LGI4, LGR4, LGR5, LILRA2, LIMCH1, LIMS1, LIPC, LIPE, LIPF, LIPJ, LIPN, LLGL2, LMF1, LMTK3, LOC102725023, LOC112267881, LOC112268355, LONP1, LOXHD1, LPIN2, LPIN3, LPP, LRBA, LRGUK, LRIG1, LRP1, LRP1B, LRP2, LRP3, LRRC38, LRRC40, LRRC43, LRRC4C, LRRC71, LRRCC1, LRRK1, LRRK2, LRRN1, LRTM3, LRWD1, LSG1, LSMEM2, LSR, LTBP3, LTBP4, LTC4S, LTK, LXN, LY75, LY75-CD302, LZTS1, MAB21L3, MACF1, MACROD1, MAGI1, MAMDC2, MAMDC4, MAML2, MAN2B1, MAN2B2, MAP1A, MAP3K6, MAP4K3, MAPK10, MAPK15, MAPK8IP3, MAPT, MARF1, MASP2, MAST3, MATN2, MATN4, MAU2, MBD2, MBD6, MBOAT7, MC1R, MCCC2, MCM4, MCM8, MCU, MDN1, MED12L, MED13, MED19, MED25, MEF2A, MEGF8, MEIOC, MEOX2, MEP1B, METTL25, METTL9, MEX3D, MFHAS1, MFN2, MFSD12, MFSD6L, MGAM, MGST2, MIA3, MICAL2, MICOS10-NBL1, MINAR1, MIPOL1, MIS18BP1, MLH1, MLH3, MLKL, MLNR, MLST8, MMEL1, MMP1, MMP10, MMP15, MMP16, MMP20, MMP24-AS1-EDEM2, MMP25, MMP26, MMP28, MMP3, MMP8, MMP9, MMS19, MMUT, MNMIP1, MOCOS, MOCS2, MON2, MOS, MOV10, MPDZ, MPEG1, MPHOSPH10, MPO, MPP3, MPPE1, MRC2, MRI1, MROH2A, MROH2B, MROH5, MRPL50, MRPL9, MRPS18C, MRPS22, MRPS30, MRPS9, MS4A6A, MSH2, MSH3, MSH5, MST1, MTA1, MTFMT, MTG1, MTG2, MTMR11, MTMR7, MTMR9, MTNAP1, MTOR, MTREX, MTRR, MTUS1, MUC19, MUC22, MUC4, MUS81, MUTYH, MYADML2, MYBBP1A, MYBL1, MYBPC2, MYBPC3, MYG1, MYH1, MYH11, MYH13, MYH14, MYH2, MYH3, MYH4, MYH6, MYH7B, MYH8, MYL5, MYL6, MYL6B, MYLK2, MYLK4, MYO10, MYO15A, MYO18A, MYO19, MYO1A, MYO1C, MYO1E, MYO1H, MYO3A, MYO3B, MYO7A, MYO7B, MYO9A, MYOM1, MYOM2, MYPN, MYRFL, MYT1, MZF1, MZT2A, NAA38, NADSYN1, NALCN, NANS, NAT1, NAV2, NBEA, NBEAL1, NBEAL2, NBL1, NBR1, NCAPD2, NCAPD3, NCOA2, NCOA6, NCOR1, NCOR2, NDOR1, NDST1, NDUFS2, NDUFS3, NEB, NEBL, NECAB3, NELL1, NES, NEURL1, NEURL2, NF1, NFATC1, NFATC2, NFATC4, NFIA, NHERF1, NHSL3, NID1, NID2, NISCH, NKX2-3, NLRP13, NLRP14, NLRP3, NLRX1, NMBR, NOB1, NOC3L, NOD2, NOL6, NOM1, NOPCHAP1, NOS1, NOTCH1, NOTCH2, NOXO1, NPFFR1, NPHP3, NPHP4, NPHS1, NPLOC4, NPR3, NRAP, NRBP1, NRBP2, NRDE2, NRG2, NRL, NRXN1, NTHL1, NTM, NTN3, NTRK1, NTSR1, NUCB1, NUCLEOLIN, NUDT17, NUMBL, NUP153, NUP160, NUP188, NUP205, NUP210, NUP214, NXPE2, OAS3, OAZ3, OBSCN, OBSL1, OCM, ODAD2, OGG1, ONECUT3, OPLAH, OPRM1, OPTC, OR10X1, OR11H4, OR1F1, OR2M3, OR51B5, OR51G1, OR52M1, OR5B12, OR6C68, OR6C70, OR6K2, OR6K6, OR6N1, OR6N2, ORAI1, ORC3, ORC4, OSBPL10, OSBPL1A, OSGIN1, OTC, OTOF, OTOG, OTOGL, OTUD7B, OXA1L, P2RX2, P2RX5, P2RX7, P3H1, P3H2, P3H3, PACRGL, PADI2, PADI3, PAK4, PALLD, PALM2AKAP2, PAN3, PAPLN, PAPOLG, PAPSS1, PARD3, PARD3B, PARP4, PARVA, PASD1, PASK, PC, PCCB, PCDH1, PCDH12, PCDH15, PCDHA1, PCDHA10, PCDHA11, PCDHA12, PCDHA13, PCDHA2, PCDHA3, PCDHA4, PCDHA5, PCDHA6, PCDHA7, PCDHA8, PCDHA9, PCDHAC1, PCDHAC2, PCDHB13, PCDHB15, PCDHB16, PCDHB2, PCDHGA1, PCDHGA10, PCDHGA11, PCDHGA2, PCDHGA3, PCDHGA4, PCDHGA5, PCDHGA6, PCDHGA7, PCDHGA8, PCDHGA9, PCDHGB1, PCDHGB2, PCDHGB3, PCDHGB4, PCDHGB5, PCDHGB6, PCDHGB7, PCK1, PCK2, PCLO, PCNX1, PCNX3, PCSK6, PCTP, PDAP1, PDE11A, PDE5A, PDE6B, PDIA2, PDIA4, PDPR, PDZD7, PDZRN3, PEAK1, PELP1, PEX6, PEX7, PFAS, PGAP6, PGBD4, PGBD5, PGS1, PHACTR4, PHF2, PHF3, PHKB, PHLDB1, PHLDB2, PHYH, PHYHD1, PHYKPL, PIAS3, PIDD1, PIEZO1, PIGQ, PIGT, PIGU, PIK3AP1, PIK3C2B, PIK3C2G, PIK3R4, PIPOX, PITPNM2, PITPNM3, PITRM1, PIWIL3, PKD1, PKD1L2, PKD1L3, PKD2, PKHD1, PKHD1L1, PKLR, PKM, PKN3, PKNOX2, PKP2, PKP3, PKP4, PLA2G3, PLA2G4D, PLAT, PLB1, PLCB2, PLCB3, PLCE1, PLCZ1, PLD2, PLEC, PLEKHA4, PLEKHG2, PLEKHG4, PLEKHH2, PLEKHH3, PLG, PLK3, PLPP6, PLPP7, PLPPR2, PLS1, PLXDC2, PLXNA2, PLXNA4, PLXNB1, PLXNB2, PLXND1, PMM2, PNKD, PNPLA7, POLE, POLG, POLI, POLN, POLQ, POLR1C, POLR2J, POM121, POMC, POR, PPAN, PPAN-P2RY11, PPAT, PPFIA4, PPFIBP2, PPHLN1, PPIC, PPL, PPM1J, PPP1R13B, PPP1R13L, PPP1R37, PPP1R3F, PPP2R3A, PRAG1, PRB4, PRDM2, PRDM6, PREX1, PRG4, PRKCE, PRKCI, PRKD1, PRKD3, PRKN, PRM3, PRMT2IP, PROKR2, PRPF40B, PRRC2A, PRRC2B, PRRC2C, PRRT1, PRSS23, PRSS3, PRTG, PRUNE1, PRUNE2, PRXL2B, PSMA1, PSMB11, PSMB9, PSMC5, PSMG4, PSPH, PTCH1, PTCHD3, PTEN, PTGER2, PTGIS, PTGR1, PTGS1, PTH1R, PTPN13, PTPN14, PTPN21, PTPN23, PTPN6, PTPRF, PTPRH, PTPRQ, PTPRT, PTRH1, PUS7L, PYGL, PYGM, QPCTL, QRFPR, QRSL1, QTGAL, R3HDML, RAB11FIP1, RAB37, RAB44, RAB8B, RABEPK, RABL6, RAD1, RAD21, RAD51B, RAG2, RAI1, RALGPS1, RALY, RANBP17, RANGRF, RAP1GAP, RAPGEF2, RAPGEF3, RARS2, RASGRP2, RASL12, RASSF4, RBBP8NL, RBM20, RBM28, RBM47, RBM6, RBMS1, REC8, RECQL5, REEP4, RELA, RELN, RELT, RERE, REST, RFX1, RFX2, RFX3, RFX5, RFX7, RGL3, RGPD3, RGPD4, RGS22, RGS9, RHBG, RHNO1, RIC3, RIMBP2, RIMOC1, RIMS2, RIN2, RIOK2, RIOK3, RIOX2, RIPK3, RIPOR1, RMI2, RNF213, ROBO2, ROPN1B, ROS1, RP1L1, RPGR, RPL27A, RPL3L, RPRD2, RPS6KB2, RRBP1, RRP36, RRP9, RSF1, RTKN2, RTN4, RTTN, RUBCN, RUFY4, RUSC1, RXFP2, RYR1, RYR2, RYR3, S1PR2, SACK1A, SACS, SALL1, SALL3, SAMD4A, SAMD9, SAMHD1, SANBR, SARM1, SASH1, SAXO6, SCAF11, SCMH1, SCN10A, SCN4A, SCN7A, SCN9A, SDCBP2, SDK1, SDK2, SDR39U1, SDSL, SEC24D, SEC31B, SELENOF, SEMA3C, SEMA3D, SEMA6B, SEMG1, SEPTIN1, SEPTIN10, SERF2, SERINC4, SERPINA1, SERPINA10, SERPINA12, SERPINB3, SERPINC1, SERTAD4, SETBP1, SETD1A, SETDB1, SETX, SEZ6, SFT2D3, SGSM3, SH2B3, SH3BGRL3, SH3RF1, SH3TC1, SH3TC2, SHROOM3, SI, SIDT1, SIDT2, SIGLEC1, SIM1, SIPA1, SKIC2, SKOR2, SLC11A1, SLC12A1, SLC12A3, SLC12A4, SLC14A2, SLC15A5, SLC17A7, SLC22A1, SLC22A5, SLC24A2, SLC25A23, SLC25A34, SLC25A35, SLC25A41, SLC25A46, SLC26A1, SLC26A11, SLC26A2, SLC26A4, SLC26A5, SLC26A7, SLC27A5, SLC2A9, SLC34A1, SLC35A5, SLC36A2, SLC39A10, SLC39A11, SLC3A1, SLC3A2, SLC52A1, SLC52A2, SLC5A10, SLC60A1, SLC67A2, SLC6A18, SLC7A10, SLC7A14, SLC7A2, SLC7A7, SLC8A3, SLCO1B3-SLCO1B7, SLF2, SLITRK3, SMG7, SMPD1, SMURF2, SMYD5, SNCAIP, SNTB1, SNX21, SNX24, SNX25, SNX27, SNX7, SNX8, SORBS1, SORBS2, SORL1, SOS2, SOX17, SOX4, SOX9, SP9, SPAG4, SPAST, SPATA2, SPATA31C2, SPATA6L, SPC25, SPEF2, SPEG, SPG21, SPG7, SPHK1, SPHKAP, SPMIP1, SPMIP7, SPMIP8, SPNS3, SPOCK2, SPOUT1, SPRY4, SPTA1, SPTB, SPTBN4, SPTBN5, SRA1, SRCIN1, SRMS, SRP68, SRP72, SRRM1, SRRM2, SRRM5, SRSF12, SSBP1, SSH1, SSPN, SSUH2, ST6GALNAC2, ST7L, ST8SIA2, STAB1, STAB2, STAP2, STARD9, STAT4, STAU1, STIM1, STK33, STON1, STON1-GTF2A1L, STOX2, STPG4, STRAP, STX1A, STX5, SUB1, SUGCT, SUGP1, SULF1, SULT1C2, SUN1, SUOX, SVEP1, SVIL, SVOPL, SYBU, SYNC, SYNE1, SYNE2, SYNJ2, SYNPR, SYTL2, TAAR6, TAF15, TAF1C, TAF6, TANC2, TAP1, TARS1, TAS2R8, TBC1D13, TBC1D17, TBC1D2, TBC1D31, TBC1D9B, TBCD, TBKBP1, TBL3, TCAF2, TCF25, TCF3, TCF7L1, TCHP, TCIRG1, TCOF1, TCTN1, TDRD12, TDRD6, TECPR2, TEKT5, TEKTL1, TENM2, TENM3, TENM4, TEP1, TERF2, TERT, TESMIN, TEX15, TF, TFAP2B, TFAP2D, TG, TGM1, THADA, THBS3, THOC6, THSD7A, TIGD4, TIMCC, TIPARP, TJP3, TLCD2, TLDC2, TLE2, TLN2, TM9SF1, TMBIM1, TMC3, TMC7, TMCC3, TMCO4, TMED2, TMED3, TMEM120B, TMEM132A, TMEM132C, TMEM144, TMEM147, TMEM154, TMEM161B, TMEM175, TMEM181, TMEM186, TMEM230, TMEM231, TMEM232, TMEM236, TMEM239, TMEM240, TMEM259, TMEM266, TMEM41A, TMEM43, TMEM71, TMEM94, TMPRSS11F, TMPRSS7, TMPRSS9, TMT1B, TMTC4, TMX2, TNC, TNFRSF13B, TNFSF18, TNIK, TNIP3, TNK2, TNNI3K, TNRC18, TNRC6C, TNS1, TNS3, TNXB, TOGARAM2, TOMM20L, TOP3A, TP53BP1, TPD52L3, TPM2, TPR, TPRX1, TPSG1, TPTE2, TRAF7, TRAK1, TRAP1, TRAPPC13, TRIB3, TRIM13, TRIM40, TRIM42, TRIM5, TRIM63, TRIP11, TRIP6, TRPM1, TRPM3, TRPM4, TRPM6, TRPM7, TRUB2, TSC1, TSC2, TSC22D1, TSGA10IP, TSNAXIP1, TSPAN10, TSPAN15, TSR1, TTC14, TTC16, TTC21B, TTC31, TTC39A, TTC6, TTC7A, TTLL4, TTLL9, TTN, TUBA3C, TUBA3D, TUBA3E, TUBG1, TULP1, TXNDC16, TYSND1, UBA7, UBAP2L, UBE3B, UBE4B, UBL5, UBXN11, UBXN8, UCKL1, UGGT1, UGGT2, UHRF2, ULK1, ULK3, ULK4, UNC13A, UNC13B, UNC13C, UNC13D, UNC45A, UNC45B, UNC5CL, UNC80, UNC93A, UNC93B1, UNKL, UPF3A, UPK2, UQCRC2, URGCP-MRPS24, URI1, UROC1, UROD, USH1C, USH2A, USP19, USP20, USP36, USP40, USP45, USP53, USP54, USP6, UTP11, UTP4, UTRN, VARS2, VCAN, VCL, VEGFC, VGLL3, VLDLR, VNN2, VPS13B, VPS13C, VPS13D, VPS35L, VPS37C, VPS41, VPS54, VPS9D1, VRK2, VSIG10, VSIG10L, VWA2, VWA5B1, VWA5B2, VWA7, VWA8, VWF, WASHC4, WDFY3, WDR1, WDR11, WDR27, WDR33, WDR36, WDR41, WDR47, WDR5B, WDR81, WDR90, WFS1, WHR1, WNT10A, WNT9A, WRN, WWOX, XDH, XIRP2, XRCC1, XRN2, YLPM1, ZACN, ZAN, ZBTB10, ZBTB45, ZBTB7C, ZFPM2, ZMIZ1, ZMYM6, ZMYND15, ZNF135, ZNF154, ZNF217, ZNF292, ZNF302, ZNF385C, ZNF428, ZNF462, ZNF469, ZNF48, ZNF526, ZNF528, ZNF532, ZNF536, ZNF544, ZNF546, ZNF549, ZNF550, ZNF551, ZNF599, ZNF608, ZNF609, ZNF628, ZNF646, ZNF655, ZNF660-ZNF197, ZNF662, ZNF716, ZNF740, ZNF764, ZNF787, ZNF827, ZNF844, ZP2, ZRANB3, ZSCAN1, ZSCAN12, ZSWIM5, ZZEF1

Column: CNS-27-1425-s002.xlsx-Sheet2-Data_S3_Top_100_results_of_gene-based_association_of_rare_variants_in_the_whole-exome_sequencing
Caption: S1. Fifteen genes were found to be significantly associated with risk of MDD (Data **S3**)  Data S3  Click here for additional data file
Genes (88): ABHD4, ACAT1, ADAM29, ANKRD34A, ANKRD9, ANO10, ARHGAP24, ARID5B, ASXL2, ATP4A, BRPF3, C1orf167, C4orf50, CASZ1, CC2D1B, CDC42BPG, CEP63, CHMP4A, COX7A1, CSPP1, DHTKD1, DLGAP3, DNAJC21, DNMT1, DOK2, EIF2B2, FBF1, FBRS, FOXH1, FOXL1, GATA2, GBA1, HSD17B8, INPP5E, IRF2BPL, KDM5A, KIFC2, LRRC38, MAPK10, MAPK15, MAPT, MED13, MED19, MEF2A, MEOX2, MLH1, MTFMT, NALCN, NBEAL2, NTN3, NUP153, PITPNM3, PLXNB1, PPL, PPP1R13B, PRB4, PRXL2B, PTH1R, PTRH1, RALGPS1, RAP1GAP, SALL3, SGSM3, SLC11A1, SLC25A23, STAP2, STOX2, SYBU, TBC1D17, TCF3, TMEM147, TMEM161B, TSC1, TTC16, TTC31, TTLL9, UPF3A, USH2A, UTRN, VCL, ZBTB7C, ZMIZ1, ZMYM6, ZNF302, ZNF469, ZNF628, ZNF787, ZSCAN1
